Paper: PMC5053482
Source: Rummagene, which extracts columns of genes from supplementary tables. Genes are given as human symbols even where the study used another organism, and not in the table's order.

Column: pone.0163890.s006.xlsx-Sheet1-Unnamed_1
Caption: genes and downregulation of 359 transcripts relative to the unstimulated control cells (Fig 3, **S5 Table**)  Genes upregulated with at least 1 fold change in LPS treated cells relative to control.(XLSX)  Click here for additional data file
Genes (614): G0S2, GK5, TDRP, TSPAN12, EPHB1, PPFIBP2, LYG2, EDA2R, TRIM63, CIT, NOD1, RNF223, ST3GAL2, CCDC177, FAAH, SLCO2B1, TPST1, NMB, TMEM268, SYT2, ACOD1, IGFBP7, SNX22, CSAD, EDA, KIFC3, SLC4A4, LRRC75A, GPRC5C, KIT, ABLIM3, DUSP5, PLK1, SLC38A7, C17orf58, CCL4, ETNK2, CAMKK1, MYO5C, UNC13C, SDK2, NEURL2, CPNE8, NSMF, ABL2, TASL, CLXN, SCG2, ALPL, TOR3A, ST6GAL2, SCARF1, SV2B, SMOX, LTB4R2, RBM47, DSG2, CSF3, CD83, ENO2, PLS1, DPP7, SCN4A, KCNK5, CDC42EP4, PI16, FGL2, AGTPBP1, MAP3K8, MECR, APOA1, NACC2, C1orf198, TERB1, SEMA6B, SSPN, MXD3, CGNL1, SCD, SGCD, CLMP, TECTB, KIFC1, TIPE3, AJM1, XK, TTLL7, CDH2, DNAAF1, AOX1, FES, PSD, ADAMTSL3, TNFRSF11A, MFNG, VWA2, MPPED2, EFHD2, STON1, TECTA, ARRDC2, CYP39A1, STC2, F3, HAS2, TTN, C20orf96, SCARB2, SGO1, IL13RA1, FCGBP, PIP4P2, RIPK2, TMPRSS3, KCTD8, TMEM161A, HNF4A, GRIK2, PID1, SGCE, SLC16A14, SLC45A3, TGFA, SH2B2, SOX6, CCDC152, YAP1, GTSF1, HPSE2, AOAH, MME, SLC8A1, CFD, TCIM, GALNT15, RNF157, ANGPTL4, RDH10, TMEM169, ENDOD1, DNAAF2, RGS8, LIX1, EMCN, NACAD, HIP1, SGK3, ALDH9A1, CD180, GUSB, EPS8, TRIM35, CROCC, ADAM19, ADGRG2, RASD1, OPRL1, CCR2, JDP2, EPHA4, MPP4, SLC10A4, GAS2L3, FHL1, PLA2G2E, YDJC, STKLD1, RNF19B, ILDR2, RGS2, ANGPTL7, EPSTI1, NPC1, FRMD4A, LTA4H, PRR11, ATP6V1E1, TDRD6, PON2, EFR3B, TDRD1, CCL1, NFAM1, EPHA6, CIB2, ADAMTSL2, BCAR3, PARD6B, HDHD5, SHTN1, OAF, UPK3B, ALDH1A3, SORL1, RASGEF1A, LAMA5, NUAK2, CHST13, MTERF2, ZC3H12C, SOCS3, CTSV, BAMBI, SLCO2A1, PLK3, ANGPT1, GSTA3, SNX10, NECAB3, PIGA, HMOX1, FAM114A1, ARSI, EPN3, PACC1, MOB3C, TLR5, FOXL2, MSRB3, CEMIP, CPLX3, SLC19A2, MECOM, TMEM116, VDR, NOS3, TNRC18, DACT1, IFT54, LIX1L, NTSR1, ERMN, ADAM8, ACSL1, JAG1, FAP, DRC10, KLF5, INHBA, MAOA, SSX2IP, MYCL, SYDE2, LIPA, ADAMTSL1, PTCH2, MYO7B, FAM110D, TNFRSF1A, CAVIN1, CCL20, RHAG, EPB41L5, ITGB5, ESPN, GCG, PDCD1, ETFBKMT, SLC26A5, F2RL1, MTUS1, VTN, TNFAIP2, CRH, DIAPH3, CHST12, LPAR4, CH25H, ADGRG6, PLEKHD1, CRYBA1, SEMA3C, CASTOR1, FKBP6, CENPM, PLEKHF1, EBP, TLCD3A, CFAP210, TMEM150C, ADM, SLC22A23, PHACTR3, DCAKD, KLF2, TGFBI, KCNJ2, TCN2, SERPINB5, AHCYL2, NFKBIZ, TFAP2C, MYB, CTTNBP2NL, FHIP1A, PLEKHH3, FAM181B, HGD, TGFBR3, SPRY2, EEPD1, PRCP, RASGRF1, SH3TC1, HSD17B2, MATCAP1, IGSF3, SMO, ASMT, EDN2, HAP1, CADM3, KLHDC8A, LCAT, ATP10B, E2F1, LAMP3, SLC4A1, CHAC2, SLCO4A1, LGALS1, NHERF4, SHC2, UBXN10, PRPS2, ANPEP, MERTK, TCFL5, CD86, SDCBP, DHRS3, IL6, ABCC3, SLC16A7, VWA1, TLN2, PRKG1, MYH14, RELT, MCRIP2, ARHGAP19, DMTN, TFPI2, ATP9A, HHIP, PTPRG, HOMER3, DRP2, BCAR1, PRRG4, BTBD8, KCNB2, PTPRE, FAM43A, C3orf52, DCSTAMP, ATP7B, RAB11FIP4, AP1M2, ASAH1, TTBK2, CADPS, SPARC, GPR157, AFAP1L2, NPL, ACKR1, ADGRG1, DCLK3, ARAP3, SLC6A18, IL12B, MPPED1, RPS6KL1, SEMA6D, CD40, DPP4, CPNE7, GIPR, RAB38, H6PD, MKNK1, SAMD15, RBM20, SACK1C, OSGIN1, SHANK2, APOA5, ASB9, ATP6V0D2, MBLAC2, FERMT1, AEBP1, GSTO1, SPARCL1, PPARGC1A, TEC, RAB28, ARR3, GEM, TTYH2, OCSTAMP, SLITRK2, WSCD2, TMEM51, RASGEF1B, SOX5, IGSF6, POU1F1, WNT5B, TSPO2, SH3TC2, CYP1B1, EMILIN2, FLVCR2, NOXO1, ECRG4, ETV1, TMC1, FMN1, SPMIP2, SOWAHC, TBC1D20, DTX2, FSTL3, ARL4C, PGD, HS1BP3, ADAMTS8, TRIM45, SCNN1D, PPFIA4, ARHGAP20, IL4I1, RUSC2, SLC26A3, CRACR2A, BLVRA, STON2, CINP, NARF, MPZL2, SPECC1, LUZP2, ACSF2, TNFRSF6B, BAAT, SLC35F1, EPHX4, FAM161A, CNTN1, WARS2, PLTP, QPCT, HBG2, SDC1, ZC3H12A, CYP1A1, SNX7, CNGB1, LRP2BP, MYO10, IL1R2, IL13RA2, CCDC80, PTCHD1, THBS1, ITGB8, ATP6AP1, SLC29A3, SMOC1, RND3, PEAK3, RFTN2, CCDC125, LAMP5, POPDC2, PLOD2, NEMP2, SLC66A1, SLC49A3, BAIAP2, UGCG, NMRAL1, PLD1, CAPN9, SLC35G1, DPYSL4, COMTD1, EFCAB7, MEP1A, FAM110A, SNX30, CRYGN, EPB42, MCF2L, CXCL8, MCAM, PLEKHM3, RNF152, DEPTOR, MMP13, SLC35D1, F7, P2RY2, IL23R, CNOT12, ASAP3, LRFN3, CTNS, KTN1, PROZ, AMPD3, SMPDL3A, SLC2A9, TGM3, PEAK1, BRD2, ECH1, LECT2, HDAC10, TPD52, CRTAP, ABHD12, BMP15, CEMIP2, XKR8, LGALS3, KCNS1, PMEPA1, DHRS13, ZFP92, C1orf216, MLKL, TMEM170B, GSDME, HCK, GPR87, TTLL10, TMEM37, CHDH, TRAF3IP2, CXCR1, CCR5, FAM149A, SULT6B1, TMED3, TWF1, FNDC4, FN3K, CENPE, CELA2A, KLF7, ENTREP1, CIB3, MYBPC3, BOC, KLHL17, LPAR2, DUSP8, ACKR2, DDHD1, IL17RE, HHATL, PCDH12, TRAF7, FOXM1, BMPR1B, PCBD1, CORO2B, SRPK3, ZNF469, WFIKKN2, SLC44A5, VANGL2, DYNLT4, PPM1L, MRPL55, STAT1, NRBP2, KCNN1, RUBCNL, DNASE2, ASPA, POU2F3, TSPAN15, CALHM2, SLC2A6, LRMDA, CAPN3, BCL9L, CACHD1, SERPINE3, C1orf116, SH3PXD2B, CACNA1E, ZSWIM7, OMD, DCLRE1C, LRRK2, THNSL2, NFIL3, GFRA2, ERG, CCDC122, VIPR1, GSTCD, STEAP4, MPZL3, TOR2A, NEXN, PIM3, MYBL1, CLRN3

Column: pone.0163890.s011.xlsx-Sheet1-Unnamed_1
Caption: common markers for sentinel and antigen presenting cells to compare with the thrombocyte transcriptome (**S10 Table**)  Cellular attributes of thrombocytes compared to other immune cells.(XLSX)  Click here for additional data file
Genes (22): IRAK4, TLR3, IL6, IRF4, IRF5, IRF8, IRF3, TLR7, IRF2, IRF6, IRF1, TLR5, NFKB1, CD80, CD40, TLR4, TRAM1, CXCL8, TRAM2, IRAK2, NFKB2, MYD88
